Source: Rummagene, which extracts columns of genes from supplementary tables. Genes are given as human symbols even where the study used another organism, and not in the table's order.

Genes (17): B2M, MANEA, NLRC4, CPT1A, C3AR1, NCOR2, PDK4, TLR10, GAPDH, APBB2, ZNF860, ZBTB1, IMPA2, ZDHHC23, BLNK, KCNH8, BIRC3
Column: sgab002_suppl_supplementary_material.docx-0-Gene_symbol
Caption: Briefly, RNA was first converted to cDNA then amplified using specific primers listed in **supplementary table S1**  Click here for additional data file

Genes (15): ZBTB1, PDK4, APBB2, IMPA2, BIRC3, TLR10, MANEA, C3AR1, CPT1A, ZDHHC23, BLNK, NCOR2, NLRC4, ZNF860, KCNH8
Column: sgab002_suppl_supplementary_material.docx-1-Gene
Caption: Briefly, RNA was first converted to cDNA then amplified using specific primers listed in **supplementary table S1**  Click here for additional data file

Genes (9): SOX11, TGM2, TNF, CAPN3, POU2F2, IFNG, DUSP1, TRIM37, SPI1
Column: sgab002_suppl_supplementary_material.docx-4-Upstream_Regulator
Caption: Briefly, RNA was first converted to cDNA then amplified using specific primers listed in **supplementary table S1**  Click here for additional data file

Genes (14): BIRC3, APBB2, ZNF860, CPT1A, TLR10, IMPA2, BLNK, NLRC4, ZBTB1, KCNH8, MANEA, PDK4, ZDHHC23, C3AR1
Column: sgab002_suppl_supplementary_material.docx-7-Gene
Caption: Briefly, RNA was first converted to cDNA then amplified using specific primers listed in **supplementary table S1**  Click here for additional data file

Paper: PMC7865130
